Source: Rummagene, which extracts columns of genes from supplementary tables. Genes are given as human symbols even where the study used another organism, and not in the table's order.

Genes (13): CCNB1, CDC20, CDC42, CDK1, CDK2, CDK4, CDKN2A, CDT1, GMNN, MKI67, NDFIP1, PAK2, VRK1
Column: 41467_2022_33324_MOESM12_ESM.xlsx-Figure_5c-Unnamed_1

Genes (997): AAK1, AASDHPPT, ABCD3, ABCE1, ABHD10, ABHD13, ABHD17B, ABI1, ABL2, ABRAXAS2, ACAA2, ACADVL, ACAP3, ACER3, ACIN1, ACKR3, ACO1, ACSL3, ACTR3, ADAM10, ADAM9, ADAMTS6, ADGRL2, ADGRL4, ADIPOR1, AGAP6, AGL, AGPAT5, AK3, ALCAM, ALDH18A1, ALDH1A1, ALG2, AMIGO2, AMMECR1, AMZ2, ANAPC13, ANKRD10, ANKRD11, ANKRD26, ANXA1, ANXA2, ANXA3, ANXA4, AP3M1, ARCN1, ARF4, ARF6, ARHGAP11A, ARHGAP11B, ARHGEF3, ARHGEF39, ARID1A, ARL1, ARL2BP, ARMC10, ARPC5, ARPP19, ARRDC3, ART4, ASAH1, ASF1A, ASF1B, ATAD1, ATAD2, ATAD5, ATF4, ATF6, ATG4A, ATL3, ATMIN, ATN1, ATP1B3, ATP2C1, ATP5F1A, ATP5F1B, ATP5F1C, ATP5PB, ATP6AP2, ATP6V0A1, ATP6V1B2, ATP6V1C1, ATP6V1D, ATXN7L3B, AURKA, AURKB, B3GLCT, B3GNT2, BAX, BBS10, BBS12, BCL10, BEND7, BOLA2-SMG1P6, BRCA1, BRD8, BTBD1, BTF3, BZW1, C10orf88, C12orf75, C1GALT1C1, C1orf74, C3orf38, C5orf15, C6orf120, CALCRL, CALHM5, CALU, CANX, CAP1, CAPN2, CAPRIN1, CAPZA1, CAPZA2, CASP3, CAT, CAV2, CBX3, CCDC3, CCNC, CCNG1, CCNL2, CCS, CCSAP, CCT3, CCT4, CCT5, CCT8, CCZ1, CD164, CD44, CD47, CD59, CD9, CDC123, CDC37, CDC45, CDC50A, CDCA2, CDCA8, CDH2, CDH5, CDK10, CDK17, CDKN2D, CDS2, CENATAC, CENPA, CENPB, CENPM, CEPT1, CERS2, CFL2, CHAF1A, CHD3, CHMP1B, CHORDC1, CIRBP, CKAP2L, CKS2, CLDND1, CLIC4, CLINT1, CLK1, CLSPN, CMPK1, CMTM6, CNBP, CNIH1, CNN3, CNOT7, COG5, COG6, COL27A1, COMMD10, COPB1, COPB2, COPS2, COPS4, COPS8, COPZ1, COX20, CPPED1, CPSF3, CREBL2, CRISPLD1, CRYZ, CSDE1, CSKMT, CTBS, CTNND1, CTSB, CTSO, CUL2, CUL4B, CXCL8, CYB5B, CYCS, CYP51A1, CYTH2, DARS2, DAZAP2, DBT, DCAF13, DCPH1, DCTN6, DDX3X, DDX51, DDX6, DECR1, DEGS1, DENR, DERA, DERL1, DHRS7, DIPK2A, DIPK2B, DIS3, DKK1, DLAT, DLD, DNAJB4, DNAJB9, DNAJC1, DNAJC10, DNAJC3, DNMT1, DPH3, DR1, DUS1L, DUS3L, DUSP6, DYNLT1, DYNLT3, E2F7, ECD, ECI2, EFEMP1, EID3, EIF2S1, EIF3E, EIF3M, EIF4G2, ELAPOR2, ELOVL4, ELOVL5, ELP4, EMC3, EMP1, ENOPH1, ENPP4, EPB41L5, EPOR, ERLIN1, ERO1A, ERP44, ESCO2, ESM1, ESYT2, ETF1, ETFRF1, EXT1, EXTL2, F2R, F2RL1, FAM107B, FAM124B, FAM241A, FAM3C, FANCA, FARSB, FASTKD2, FASTKD5, FBL, FBRS, FBXL20, FBXL3, FBXL4, FBXO3, FBXO5, FDFT1, FDX1, FEN1, FHIP2A, FKBP7, FLNA, FLT1, FNTA, FOSL1, FUNDC1, FUT8, FZD6, GABARAPL2, GABPA, GALNT7, GAS2L3, GBE1, GCLM, GDAP2, GDE1, GDF6, GDI2, GET1, GFM1, GFPT1, GGH, GGPS1, GHITM, GIMAP4, GIMAP6, GIMAP8, GLCE, GLO1, GLRX3, GLUD1, GMFB, GNA11, GNA13, GNAI3, GNG12, GNPDA2, GNPNAT1, GNS, GOLGA7, GOLGA8A, GOLM2, GOLPH3, GORASP2, GOT2, GPBP1L1, GPN1, GPR180, GPX8, GRSF1, GSKIP, GTPBP2, GTSE1, GYG1, H1-0, HACD2, HACD3, HADHA, HADHB, HBS1L, HCFC1, HDAC2, HERPUD1, HEXB, HIGD1A, HM13, HMGB2, HNRNPA3, HNRNPC, HNRNPUL2, HOXB6, HS2ST1, HSD17B12, HSD17B4, HSPA13, HSPA4, IARS1, IDH1, IDI1, IER2, IER3IP1, IFI27, IFIT5, IL13RA1, IL33R, IL6ST, ILF3, INCENP, INSIG1, IPO11, IQCE, ISCA1, ITGA4, ITGA5, ITGA6, ITGB1BP1, ITM2B, JAM3, JKAMP, KARS1, KDELR2, KDELR3, KDR, KIF14, KIF18A, KIF22, KIF23, KIF2C, KIFC1, KLF10, KLF6, KLHL13, KLHL17, KLHL5, KLHL9, KNSTRN, KPNA1, KPNB1, KYAT3, LAMA5, LAMP2, LANCL1, LAPTM4A, LAPTM4B, LAPTM5, LBR, LDAF1, LDHA, LEPROT, LIFR, LIG1, LIN7C, LIPA, LIPG, LMBRD1, LOC102724594, LOX, LPCAT2, LRCH4, LRP12, LRRC40, LRRC8C, LRRC8D, LTA4H, LTAP1, LXN, LY96, LYPLA1, LYSMD3, MACIR, MAFG, MAGED1, MAGEH1, MALL, MAN2A1, MAP1LC3B, MAPK8IP3, MAPRE1, MAPRE2, MARS2, MAT2B, MATR3, MBNL2, MBTPS2, MCCC2, MCFD2, MCM8, MCU, MCUB, MDH1, MDN1, ME1, ME2, MEMO1, MEST, MEX3C, MGARP, MGAT4A, MGLL, MIMS2, MINPP1, MKI67, MLF1, MLIP, MMADHC, MMGT1, MMP1, MMP2, MMRN1, MOB4, MOCS3, MORF4L1, MORF4L2, MOSPD1, MPC1, MPP3, MPZL1, MPZL3, MRPL19, MRPL3, MRPL39, MRPL42, MRPL50, MRPS10, MRPS22, MRS2, MSL3, MSMO1, MSN, MT-ATP6, MT-ATP8, MT-CO1, MT-CO2, MT-CYB, MT-ND1, MT-ND2, MT-ND4, MT-ND4L, MT-ND5, MT-ND6, MTFR1L, MTFR2, MTMR2, MXD3, MYADM, MYCBP, MYCBP2, MYCT1, NAA20, NAA50, NACA, NAMPT, NANP, NAT9, NAV3, NBPF19, NBPF20, NBR1, NCAPG, NCAPH, NCEH1, NCKAP1, NCOA3, NCOA4, NDC80, NDE1, NDFIP1, NDFIP2, NDUFB3, NES, NIPA2, NIPSNAP2, NIPSNAP3A, NKTR, NLGN2, NLN, NMD3, NME7, NOMO1, NOMO2, NOP56, NPIPA1, NPIPB12, NPIPB3, NPIPB4, NPIPB5, NPTN, NQO1, NRCAM, NSD3, NSF, NT5E, NTN4, NUDT4, NUF2, NUS1, OAT, OGFRL1, OPN3, ORC4, ORC6, OSBPL9, OSGIN2, OSTC, OSTM1, OTUD6B, P4HA1, PAIP2, PANX1, PAQR3, PAQR8, PARD3B, PARP1, PARP6, PCBP2, PCMT1, PCNP, PCNT, PCYOX1, PDCD2, PDCD6IP, PDGFD, PDIA6, PDLIM5, PDP1, PERP, PEX12, PFN2, PGM2, PGM3, PGRMC1, PGRMC2, PHACTR4, PHLDA1, PHLDB1, PIF1, PIGN, PIGW, PJA1, PKIA, PKMYT1, PLA2G4A, PLEC, PLEKHA1, PLEKHF2, PLK1, PLK2, PLOD2, PLS3, PNKP, PNPLA4, PNPT1, PNRC1, POGLUT1, POLQ, POLR2K, PPA1, PPA2, PPP1CB, PPP1CC, PPP1R11, PPP1R12C, PPP1R15B, PPP2R1B, PPP6C, PPT1, PRAG1, PRC1, PRCP, PRDX3, PRDX4, PREPL, PRKAA1, PRKACB, PRKAR1A, PRMT6, PRNP, PROCR, PRRC2A, PRRG1, PRSS23, PRUNE2, PSAT1, PSEN1, PSMA6, PSMB1, PSMC3IP, PSMD1, PSMD10, PSMD14, PSMD6, PSME3, PSRC1, PTDSS1, PTGES3, PTGS2, PTP4A1, PTP4A2, PTTG1IP, PYURF, QPCT, RAB10, RAB11A, RAB14, RAB18, RAB1A, RAB24, RAB2A, RAB33B, RAB5A, RAB6A, RAD51, RAD51AP1, RALB, RAP1B, RAP2C, RARB, RARS1, RASSF1, RBBP4, RBMX, RCHY1, RDH11, RECQL, REEP3, RFT1, RGPD5, RGS4, RGS5, RHOA, RHOT1, RND3, RNF103, RNF11, RNF13, RNF138, RNF139, RNF14, RNF144B, RNF2, RP2, RPN1, RPP40, RPS6KA3, RRAGA, RRM2B, RRP7A, RSU1, RTN3, RTTN, S1PR1, SACM1L, SAR1A, SAR1B, SARAF, SASS6, SC5D, SCAMP1, SCARB2, SCD5, SCFD1, SCOC, SCP2, SCRN1, SDCBP, SDHB, SDHC, SDHD, SEC22B, SEC23A, SEC24B, SEC31A, SEC61A1, SEL1L, SELENOF, SEMA6B, SEPHS2, SERAC1, SERINC1, SERINC3, SERPINB2, SERPINB9, SETD5, SF3B6, SGK1, SGO1, SGPP1, SH3BGRL2, SH3GLB1, SHANK3, SIRT6, SKA3, SKP1, SLBP, SLC16A1, SLC16A2, SLC17A5, SLC18B1, SLC20A1, SLC25A24, SLC25A3, SLC25A32, SLC25A43, SLC25A44, SLC30A5, SLC30A7, SLC31A1, SLC33A1, SLC35A1, SLC35A3, SLC35A5, SLC35B3, SLC35G2, SLC38A1, SLC38A2, SLC40A1, SLC71A1, SLC71A2, SLC9D1, SLITRK4, SMAD2, SMG1, SMIM15, SMIM30, SNAP23, SNAPC3, SNCA, SNRK, SNRNP70, SNRPN, SNX13, SNX14, SNX19, SNX3, SNX6, SNX7, SOAT1, SPARC, SPC24, SPCS2, SPPL2A, SPPL3, SPRY2, SPTLC1, SPTSSA, SRGN, SRP9, SRRM2, SRXN1, SSR1, SSR3, ST8SIA4, STAB1, STAM2, STARD3NL, STEAP1, STEAP1B, STOM, STRAP, STT3A, STT3B, STX12, STYX, SUCLA2, SUCLG2, SURF4, SURF6, SYNGR2, SYPL1, TACC3, TADA1, TAF15, TAF1C, TAF9, TBC1D23, TCAIM, TCHP, TCP1, TCTN3, TDRKH, TEAD1, TEDC1, TEK, TFB2M, TFG, TFPI, TGFB2, TGFBR2, TGOLN2, THNSL1, TIAL1, TIGAR, TIPE1, TM4SF18, TM6SF1, TM7SF3, TM9SF2, TM9SF3, TMBIM1, TMBIM4, TMBIM6, TMED10, TMED2, TMED5, TMED7, TMEM123, TMEM14A, TMEM167A, TMEM230, TMEM237, TMEM259, TMEM263, TMEM267, TMEM33, TMEM41B, TMEM47, TMEM50A, TMEM59, TMEM64, TMEM87A, TMEM9B, TMTC3, TMX1, TMX2, TMX3, TNFRSF10D, TNFSF18, TNFSF4, TONSL, TP53INP1, TP53RK, TPBG, TPM3, TPM4, TPP1, TPRKB, TPX2, TRAM1, TRAM1L1, TRDMT1, TRIM32, TRIM59, TRUB1, TSC22D1, TSEN15, TSPAN12, TSPAN13, TSPAN3, TSPAN31, TSPAN6, TSPYL1, TTC8, TUBA1A, TUBGCP6, TVP23B, TWF1, TWSG1, TXNDC12, TXNDC5, TXNDC9, TXNL1, UAP1, UBE2A, UBE2C, UBE2D1, UBE2D3, UBE2G1, UBE2J1, UBE2N, UBE2Q2, UBE2T, UBE2V2, UBE2W, UBN2, UBQLN2, UBTD2, UCHL1, UCHL3, UEVLD, UFM1, UGDH, UQCRC2, USO1, USP14, USP38, VAMP3, VAMP7, VAPA, VBP1, VCL, VCP, VDAC2, VHL, VKORC1L1, VPS13A, VPS26A, VTA1, WASF2, WDCP, WDR41, WDR75, XBP1, XRCC2, XRCC6, YIPF5, YJU2B, YME1L1, YPEL5, YTHDC1, YTHDF3, YWHAE, YWHAQ, YWHAZ, ZBTB26, ZBTB33, ZBTB6, ZBTB7A, ZDHHC13, ZDHHC21, ZDHHC8, ZFC3H1, ZFP82, ZGPAT, ZMPSTE24, ZNF185, ZNF367, ZNF512, ZNF626, ZNF789, ZW10, ZWINT, ZXDB
Column: 41467_2022_33324_MOESM12_ESM.xlsx-Figure_5d-Unnamed_1

Genes (134): ADAM10, ALB, APP, ARHGEF2, BAZ1A, BRCC3, BRF1, CASP1, CCNB1, CDK4, CDKN2A, CDSN, CDT1, CHMP1B, CTSB, DCUN1D1, DDX47, DEFA3, DHX38, DIS3, DIXDC1, DNAJA1, DNMBP, DSC1, DSG1, DSP, EEF1A2, EOGT, ERGIC3, FLG2, FLOT2, FXN, GABARAPL1, GNS, GPKOW, GRSF1, GSN, GYG1, HAGH, HDGFL2, HERC4, HIBADH, HIBCH, HIGD1A, HM13, HNRNPC, HRNR, HS1BP3, HSD17B10, HSPG2, IL4R, JUP, KDELR1, KDELR3, KIFC1, KPLCE, KRABD3, KRT1, KRT10, KRT16, KRT17, KRT2, KRT4, KRT5, KRT6A, KRT6B, KRT7, KRT78, KRT9, LAMA5, LTBP2, LXN, LYZ, MAGED2, MAIP1, MFGE8, MGST3, MKI67, MMP14, MRPS26, MTX2, MYL9, NCAPH, NDFIP1, NDUFB6, NIPSNAP1, NUMB, P2RX4, PATL1, PDCD4, PGAM5, PLD3, PLEKHO2, PPP1R8, PPP4C, PRCP, PRIM1, PRKCI, PSEN2, PTTG1IP, PXDN, RAB11A, RABGAP1, RCN3, RGS3, RMDN3, RRM2, S100A10, S100A7, S100A8, S100A9, SCARB1, SCARB2, SCD, SERPINB12, SLC37A4, SLC44A1, SMARCAL1, SOD1, SRP19, STING1, TACO1, TK1, TMED5, TNFSF4, TP53I3, TPX2, UCK2, UTP25, VRK1, VWF, WASHC4, ZDHHC15, ZFYVE19
Column: 41467_2022_33324_MOESM12_ESM.xlsx-Supplementary_Figure_4b-Unnamed_1

Paper: PMC9537338
